Paper: PMC11796448
Gene lists read by software from the paper's tables and supplementary files (Rummagene). Names were converted to human gene symbols, whatever the organism studied; row order is not kept.

Column: cmar-17-219.nxml-Table_1-Therapeutic_Target
Genes (10): CCL2, CD274, CSF1R, CTLA4, CXCR4, EDNRA, FOLH1, MET, SRC, TNFSF11
